Source: Rummagene, which extracts columns of genes from supplementary tables. Genes are given as human symbols even where the study used another organism, and not in the table's order.

Genes (48): ACTN2, ADCY5, ADORA2A, ARPP19, ARPP21, BAIAP2, BCL11B, CPNE5, DGKE, DRD1, DRD2, DRD3, EPHA4, FOXP1, FOXP2, GNAL, GNG7, GPR88, HPCA, HTR2C, HTR4, HTR6, ISL1, KCNIP2, KLF16, KLF9, NGEF, NTS, OPRD1, OPRK1, OPRM1, OSBPL8, PDE10A, PDE1B, PENK, PPP1R16B, PPP1R1B, PPP3CA, PTPN5, RARB, RASD2, RASGRP2, RGS9, RXRG, SCN4B, STRN, SYNPR, TAC1
Column: pgen.0030059.st002.xls-Sheet1-Unnamed_2
Caption: mouse caudate/striatum-to-cortex and caudate/striatum-to-cerebellum comparisons against a published list of 54 striatum-enriched mouse genes (**Table S2**)  Striatal Genes Listed in [16](34 KB XLS)  Click here for additional data file

Paper: PMC1853119
